Gene lists read by software from the paper's tables and supplementary files (Rummagene). Names were converted to human gene symbols, whatever the organism studied; row order is not kept.

Genes (29): ABCG2, ALDH1A2, ALDH3A1, B3GAT1, BCL2, BMP7, CD34, DCN, FMOD, FOXO1, GAPDH, HIF1A, ID2, KERA, KLF4, LIF, MKI67, MYH9, NANOG, NOTCH1, PAX6, PCNA, POU5F1, SMAD3, SOX11, SOX2, TGFB1, VEGFA, WNT10B
Column: Table1.DOCX-0-Gene
Caption: Click here for additional data file

Paper: PMC8460903
